Paper: PMC11104385
Gene lists read by software from the paper's tables and supplementary files (Rummagene). Names were converted to human gene symbols, whatever the organism studied; row order is not kept.

Column: itt-13-259.nxml-Table_1-Gene
Genes (27): AKR1B10 AKT1 AQP1 EDIL3 FGFR2 GRHL2 IFI27 IFI6 KPNA2 KRT16 KRT17 MBTPS1 NFATC1 NFKBIZ PLA2G4B PTTG2 REL S100A7 SERPINB2 STC1 TNFAIP6 TRAF3IP2 TREM1 ULK1 USP15 WT1 WTAP
